Paper: PMC10289200
Source: Rummagene, which extracts columns of genes from supplementary tables. Genes are given as human symbols even where the study used another organism, and not in the table's order.

Column: Table_2.xlsx-Shortlisted_protein_150_kDa-Unnamed_1
Caption: Arc in the excised bands and absence of known Arc binding partners (Figure 6C; **Supplementary Table 2**)  Click here for additional data file
Genes (18): CD44 LUC7L2 SNRPA EIF3I MAP7 GPHN PRAME VNN1 HNRNPA3 EIF3F EIF3M TFG CPQ CASC3 SIX4 VCP TUBA1C TUBB2A
